Paper: PMC7505844 (part 3 of 3)
Source: Rummagene, which extracts columns of genes from supplementary tables. Genes are given as human symbols even where the study used another organism, and not in the table's order.

Column: 41467_2020_18513_MOESM5_ESM.xlsx-f_5_10x_Expanded_SF_vs_PB-gene
Caption: and immediately (0.5–4 h) processed for mass cytometry (CyTOF) and single-cell RNA sequencing (Fig. **1a**)  Supplementary Data 1
Genes (444): A1BG, ABRACL, ACP5, ACTB, ACTG1, ACTN4, ADD3, ADGRE5, AHNAK, AKIRIN2, ALOX5AP, ANKRD28, ANTKMT, ANTXR2, ANXA1, ANXA2, ANXA4, ANXA5, APOBEC3C, APOBEC3G, APOBEC3H, ARF5, ARHGAP25, ARHGAP9, ARHGDIB, ARID5B, ARPC2, ARPC3, ARPC5, ATM, ATP2B1, ATP2B4, ATP5F1E, ATP5MC2, ATP5MG, ATP5MK, BCL2A1, BTG1, BTG3, C12orf57, C12orf75, CAPG, CAPZB, CCDC167, CCL3, CCL4, CCL4L2, CCL5, CCR2, CCR5, CD2, CD27, CD3D, CD44, CD48, CD52, CD58, CD63, CD70, CD74, CD82, CD99, CFL1, CHI3L2, CISH, CKLF, CKS2, CLIC1, CMC1, COMTD1, CORO1B, COTL1, COX5A, COX6A1, COX6C, COX7A2, COX8A, CPNE2, CRIP1, CRIP2, CRTAM, CSGALNACT1, CTLA4, CTSD, CX3CR1, CXCL13, CXCR3, CXCR5, CXCR6, CYSTM1, DBI, DCTN3, DDX17, DENND2D, DKK3, DRAP1, DUSP2, DUSP4, DYNLL1, EEF1A1, EEF1B2, EEF2, EHD4, EIF2AK2, EIF3L, EIF4A2, EIF4B, EIF4EBP1, EMB, EMP3, ENO1, EPSTI1, ERN1, EZR, FABP5, FAM177A1, FAS, FASLG, FCMR, FCRL3, FCRL6, FGFBP2, FGR, FKBP1A, FLOT1, FOS, FTH1, FTL, FUS, FXYD5, FYN, GAPDH, GATA3, GCHFR, GIMAP2, GIMAP5, GIMAP7, GLIPR2, GLRX, GMFG, GNG2, GNG5, GRAP2, GYG1, GYPC, GZMA, GZMB, GZMH, GZMM, H3-3B, H4C3, HIGD2A, HLA-B, HLA-DMA, HLA-DPA1, HLA-DPB1, HLA-DQA1, HLA-DQA2, HLA-DQB1, HLA-DRA, HLA-DRB1, HLA-DRB5, HMGB1, HMGB2, HMGN2, HNRNPUL1, HOPX, HSP90AA1, HSP90AB1, HSP90B1, ICAM2, ICOS, ID2, IDS, IER2, IFI16, IFI27L2, IFI35, IFI44, IFI44L, IFI6, IFIT1, IFIT3, IFITM1, IFITM2, IFITM3, IFNG, IL7R, IQGAP1, IRF1, IRF7, ISG15, ISG20, ITGA1, ITGB1, ITM2A, IVNS1ABP, JAKMIP1, JAML, JPT1, JUN, JUNB, KCNA3, KGD4, KLF12, KLF2, KLF6, KLRC1, KLRG1, KRAS, LAG3, LAP3, LDHA, LDLRAP1, LEPROTL1, LGALS1, LGALS3, LMNA, LMNB1, LRRFIP1, LSM2, LSP1, LY6E, LY9, LYST, MAP3K8, MBP, MCL1, MGAT4A, MIF, MPC1, MRPL41, MRPL54, MRPS6, MS4A1, MT-CO3, MT-CYB, MT-ND2, MT-ND3, MT-ND4, MT-ND4L, MT2A, MTSS1, MX1, MYADM, MYBL1, MYC, MYL12B, MYL6, NAMPT, NDUFA6, NDUFB2, NDUFB4, NDUFS5, NDUFS6, NIBAN1, NICOL1, NOP10, NT5C, OAS1, OASL, OCIAD2, OFD1, P2RY8, PABPC1, PBXIP1, PDCD1, PDCD5, PECAM1, PFN1, PGAM1, PGK1, PHLDA1, PHPT1, PKM, PLAAT3, PLAC8, PLEC, PLEK, PLP2, PLSCR1, PMAIP1, POLR1D, POMP, PPDPF, PPP1R15A, PPP2R5C, PRDX1, PRDX5, PRKCB, PRNP, PSMA7, PSMB6, PSMD8, PTGDR, PTGER2, PTPN6, PTPN7, PTTG1, RAB11A, RAB11FIP1, RABAC1, RALGDS, RAP1GAP2, RASA3, RBM3, RBPJ, RBX1, RGS1, RGS10, RHOA, RHOB, RHOH, RIPOR2, RPL10A, RPL11, RPL13, RPL13A, RPL19, RPL21, RPL22, RPL23A, RPL27A, RPL3, RPL30, RPL32, RPL34, RPL36, RPL37, RPL38, RPL39, RPL4, RPL5, RPL7, RPL8, RPL9, RPLP0, RPLP2, RPS12, RPS13, RPS14, RPS16, RPS18, RPS21, RPS23, RPS25, RPS27, RPS27A, RPS28, RPS29, RPS3, RPS3A, RPS4Y1, RPS5, RPS6, RPS8, RPSA, RSAD2, S100A10, S100A11, S100A4, S100A6, S1PR1, S1PR5, SAMD9, SAMD9L, SAMHD1, SAMSN1, SELL, SERPINB9, SESN1, SH2D2A, SH3BGRL3, SIRAL2, SKIL, SLA2, SLC25A5, SLF1, SMC4, SNRPG, SORL1, SPOCK2, SPON2, SRGN, STAT4, STMN1, STOM, SUB1, SUMO2, SYNE1, SYTL2, TAGAP, TAGLN2, TAP1, TBCB, TCF7, TENT5C, TGFBR3, TMEM14C, TMEM171, TMEM43, TMSB10, TMSB4X, TMX4, TNFAIP3, TNFRSF1B, TNFRSF9, TNFSF10, TOB1, TOX, TPI1, TPM4, TPST2, TPT1, TRAF3IP3, TRAT1, TSC22D3, TSPAN2, TSPO, TTC3, TTN, TUBA1A, TUBA1B, TUBB4B, TWF2, TXN, TXNDC17, TXNIP, TYMP, UBC, UBE2A, UCP2, VAMP5, VAMP8, VIM, WASHC3, XAF1, YPEL5, ZBP1, ZEB2, ZFP36L2, ZNF683, ZNHIT1, ZYX

Column: 41467_2020_18513_MOESM5_ESM.xlsx-g_5_10x_PB_SF_T_cell_SF_vs_PB-gene
Caption: and immediately (0.5–4 h) processed for mass cytometry (CyTOF) and single-cell RNA sequencing (Fig. **1a**)  Supplementary Data 1
Genes (231): ACTB, ACTN4, ADD3, ADGRE5, AHNAK, ALOX5AP, ANKRD28, ANXA1, ANXA2, ANXA5, APOBEC3C, APOBEC3G, APOBEC3H, ARF5, ARHGAP15, ARHGDIB, ARID5A, ARL4A, ARPC2, ATM, ATP2B1, ATP2B4, BATF, BHLHE40, C12orf57, C12orf75, C1orf162, CAPG, CCDC167, CCL4, CCL5, CD2, CD44, CD48, CD58, CD74, CD8A, CD99, CFL1, CIB1, CISH, CKLF, CLIC1, CMTM6, COTL1, COX5A, COX8A, CRIP1, CRIP2, CST7, CTLA4, CTSD, CXCR3, CXCR6, CYSTM1, DBI, DDX17, DRAP1, DUSP4, DYNLL1, EEF1B2, EIF2AK2, EIF3L, EIF4B, EMP3, ENO1, EPSTI1, EZR, FOS, FOXP3, FTH1, GAPDH, GIMAP7, GLIPR2, GNG2, GNG5, GZMA, GZMB, GZMH, GZMK, H1-3, H3-3B, HLA-A, HLA-DMA, HLA-DPA1, HLA-DPB1, HLA-DQA1, HLA-DQA2, HLA-DQB1, HLA-DRA, HLA-DRB1, HLA-DRB5, ICAM2, IDS, IER2, IFI44L, IFI6, IFIT1, IFITM1, IFITM2, IL2RB, IL32, IL7R, INPP4B, IQGAP1, IRF7, ISG15, ISG20, ITM2A, ITM2C, JPT1, JUN, KDSR, KLF6, KRAS, LAP3, LDHA, LDHB, LDLRAP1, LEF1, LEPROTL1, LGALS1, LGALS3, LMNA, LPAR6, LRRFIP1, LSP1, LY6E, LY9, MAL, MCL1, MIF, MRPL54, MRPS6, MT-ND4, MT2A, MX1, MYADM, MYC, MYL12B, MYL6, NFKBIA, NIBAN1, NICOL1, NOSIP, OAS1, OASL, OCIAD2, PBXIP1, PFN1, PGAM1, PGK1, PGM2L1, PHLDA1, PIK3IP1, PKM, PLAC8, PLEC, PLP2, PLSCR1, POMP, PPP1R15A, PRDX1, PTGER2, RABAC1, RBM3, RBPJ, RCBTB2, REEP5, RHBDD2, RHOA, RHOB, RIPOR2, RPL13A, RPL21, RPL3, RPL4, RPL5, RPL9, RPLP2, RPS13, RPS3A, RPS6, RPS8, RSAD2, S100A10, S100A11, S100A4, S100A6, SAMSN1, SCML4, SERINC5, SH2D2A, SH3BGRL3, SKIL, SLC40A1, SOCS3, SORL1, SRGN, SUB1, SYNE2, TAGLN2, TBCB, TCF7, TENT5C, TIGIT, TMEM43, TMEM50A, TMSB4X, TNFAIP3, TNFRSF18, TNFRSF1B, TPI1, TPM4, TRAF3IP3, TRAT1, TSPAN2, TUBA1A, TUBB4B, TXN, TXNIP, TYMP, UBC, UCP2, VIM, XAF1, YPEL5, YWHAB, YWHAQ, ZFP36, ZFP36L2

Column: 41467_2020_18513_MOESM7_ESM.xlsx-a_HLA-DR_low_CD8_SF_vs_PB-Gene; 41467_2020_18513_MOESM12_ESM.xlsx-Figure_2F-Gene
Caption: the HLA-DR-low CD8, HLA-DR- high CD8 and ZNF683+ CD8 clusters (Fig. 2f–h, Supplementary Data **3a–c**)  Supplementary Data 3
Genes (61): ADGRE5, ALOX5AP, ANXA1, ANXA2, ANXA5, APOBEC3G, CCL4, CCL5, CD44, CXCR3, DRAP1, DUSP4, EZR, FOS, GAPDH, GLIPR2, GNLY, GZMB, GZMH, HLA-DRA, HLA-DRB1, HLA-DRB5, IFI44L, IFI6, IFITM1, IFITM2, IL7R, IRF7, ISG15, ISG20, ITGB1, ITM2C, JUN, JUNB, KLF6, LDHA, LGALS1, LGALS3, LMNA, LY6E, MX1, MYADM, NIBAN1, OAS1, OASL, PLAC8, PLP2, PPP1R15A, RIPOR2, S100A10, S100A11, S100A6, SH2D2A, SH3BGRL3, SRGN, TAGLN2, TNFAIP3, TRAF3IP3, TUBA1A, TXNIP, VIM

Column: 41467_2020_18513_MOESM7_ESM.xlsx-b_HLA-DR_high_CD8_SF_vs_PB-Gene; 41467_2020_18513_MOESM12_ESM.xlsx-Figure_2G-Gene
Caption: the HLA-DR-low CD8, HLA-DR- high CD8 and ZNF683+ CD8 clusters (Fig. 2f–h, Supplementary Data **3a–c**)  Supplementary Data 3
Genes (110): ADGRE5, ALOX5AP, ANXA1, ANXA2, ANXA5, APOBEC3C, APOBEC3G, APOBEC3H, ATM, ATP2B1, CCDC167, CCL3, CCL4, CCL4L2, CCL5, CD44, CD74, CLIC1, CMC1, CTLA4, CXCL13, CXCR3, DRAP1, DUSP4, EIF2AK2, EZR, FCRL3, GAPDH, GZMB, GZMH, HLA-DMA, HLA-DPA1, HLA-DPB1, HLA-DQA1, HLA-DQA2, HLA-DQB1, HLA-DRA, HLA-DRB1, HLA-DRB5, ICAM2, IFI44L, IFI6, IFIT1, IFIT3, IFITM1, IFITM2, IL7R, IRF7, ISG15, ISG20, ITGB1, ITM2A, ITM2C, JUN, JUNB, KLF6, KLRG1, LAG3, LDHA, LGALS1, LGALS3, LMNA, LSP1, LY6E, MT-ND4, MTSS1, MX1, MYADM, MYL6, NIBAN1, OAS1, OASL, PBXIP1, PHLDA1, PLAC8, PLEC, PLEK, PLP2, PLSCR1, PPP1R15A, RABAC1, RHOB, RIPOR2, RPL3, RPL39, RPS3A, RSAD2, S100A10, S100A11, S100A4, S100A6, S1PR1, SELL, SH2D2A, SLA2, SPOCK2, SRGN, TAGLN2, TCF7, TNFAIP3, TRAF3IP3, TSC22D3, TSPAN2, TSPO, TUBA1A, TXNIP, TYMP, UBC, VIM, ZFP36L2

Column: 41467_2020_18513_MOESM7_ESM.xlsx-c_ZNF683_CD8_SF_vs_PB-Gene; 41467_2020_18513_MOESM12_ESM.xlsx-Figure_2H-Gene
Caption: the HLA-DR-low CD8, HLA-DR- high CD8 and ZNF683+ CD8 clusters (Fig. 2f–h, Supplementary Data **3a–c**)  Supplementary Data 3
Genes (182): ACTB, ACTN4, ADGRE5, AHNAK, ALOX5AP, ANKRD28, ANXA1, ANXA2, ANXA5, APOBEC3G, APOBEC3H, ARPC2, ATP2B4, BHLHE40, C12orf75, CAPG, CCDC167, CCL4, CCL5, CCR5, CD2, CD44, CD63, CD74, CD8A, CD99, CFL1, CHST12, CKLF, CLEC2B, CLIC1, CLIC3, CRIP2, CST7, CTSD, CXCR3, CXCR6, DRAP1, DYNLL1, EEF1A1, EEF1B2, EEF2, EIF2AK2, EIF3L, EMP3, ENO1, EZR, FOS, GAPDH, GLIPR2, GNLY, GZMA, GZMB, GZMH, HCST, HLA-DRA, HLA-DRB1, HLA-DRB5, ICAM2, IDS, IER2, IFI44L, IFI6, IFITM2, IL2RB, IL7R, IQGAP1, IRF7, ISG15, ITGA1, ITGB1, ITGB2, IVNS1ABP, JUN, JUNB, KLF6, KLRC1, LDHA, LDHB, LDLRAP1, LGALS1, LGALS3, LMNA, LSP1, LTB, LY6E, MAL, MSN, MT-ND4, MT2A, MX1, MYADM, MYC, MYL12B, MYL6, NCOR2, NIBAN1, NKG7, NOSIP, NT5E, OAS1, OASL, PABPC1, PBXIP1, PFN1, PGAM1, PHLDA1, PKM, PLAAT3, PLEC, PLP2, POMP, PPP1R15A, PRF1, PTPN7, RABAC1, RBPJ, RHOA, RHOB, RIPOR2, RPL10A, RPL11, RPL13, RPL13A, RPL18A, RPL19, RPL21, RPL22, RPL3, RPL30, RPL32, RPL34, RPL36, RPL37, RPL39, RPL4, RPL5, RPL8, RPL9, RPLP0, RPLP2, RPS12, RPS13, RPS14, RPS18, RPS2, RPS21, RPS23, RPS25, RPS27A, RPS28, RPS3, RPS3A, RPS5, RPS6, RPS8, S100A10, S100A11, S100A4, S100A6, SH3BGRL3, SLF1, SRGN, TAGLN2, TCF7, TMSB4X, TMX4, TNFAIP3, TPM4, TPT1, TRAT1, TSPAN2, TUBA1A, TXN, TXNIP, TYMP, UBC, UCP2, VIM, XAF1, ZNF683, ZYX

Column: 41467_2020_18513_MOESM7_ESM.xlsx-d_HLA-DR_high_CD8_SF_vs_CD8_SF-Gene; 41467_2020_18513_MOESM12_ESM.xlsx-Figure_4E-Gene
Caption: the HLA-DR-low CD8, HLA-DR- high CD8 and ZNF683+ CD8 clusters (Fig. 2f–h, Supplementary Data **3a–c**)  Supplementary Data 3
Genes (102): ALOX5AP, ANXA5, APOBEC3C, APOBEC3G, AQP3, C12orf75, CCL3, CCL3L3, CCL4, CCL4L2, CCL5, CCR5, CD27, CD70, CD74, CD8A, CMC1, COTL1, CRIP2, CST7, CTSC, CTSW, CXCL13, DUSP4, EEF1B2, F2R, FABP5, FLT3LG, FOS, FXYD5, GBP5, GNLY, GZMA, GZMB, GZMH, GZMK, HERPUD1, HLA-A, HLA-DMA, HLA-DPA1, HLA-DPB1, HLA-DQA1, HLA-DQA2, HLA-DQB1, HLA-DRA, HLA-DRB1, HLA-DRB5, HOPX, IFI6, IFITM3, IKZF3, IL7R, ISG15, ISG20, ITGB2, ITM2A, JUNB, KLRB1, LEF1, LGALS1, LITAF, LSP1, LTB, LYST, MAL, MT-ND3, MT-ND4, MTSS1, MYC, NFKBIA, NKG7, PABPC1, PDCD1, PIM1, PLEK, PRF1, PSMB9, PTGER2, RPL32, RPL34, RPL39, RPL41, RPLP0, RPS12, RPS18, RPS2, RPS21, RPS3A, S1PR1, SELL, SORL1, SRGN, SUB1, TCF7, TIGIT, TIMP1, TMEM123, TNFRSF9, TOX, TPT1, UBC, ZNF683

Column: 41467_2020_18513_MOESM7_ESM.xlsx-e_ZNF683_CD8_SF_vs_CD8_SF-Gene; 41467_2020_18513_MOESM12_ESM.xlsx-Figure_4F-Gene
Caption: the HLA-DR-low CD8, HLA-DR- high CD8 and ZNF683+ CD8 clusters (Fig. 2f–h, Supplementary Data **3a–c**)  Supplementary Data 3
Genes (46): CAPG, CCL5, CCR7, CD2, CD226, CD52, CD63, CD74, CLIC3, CMC1, CXCR6, FOS, GLIPR1, GNLY, GPR25, GZMB, GZMK, HLA-DPB1, HLA-DQA1, HLA-DRA, HLA-DRB1, HLA-DRB5, HOPX, IFITM2, ITGA1, ITM2C, JAML, JUN, KLRB1, KLRC1, KLRD1, LGALS1, LGALS3, PASK, PLEK, PRF1, RBPJ, RORA, S100A4, S100A6, SELL, SH3BGRL3, TIMP1, TRAT1, XCL1, ZNF683

Column: 41467_2020_18513_MOESM12_ESM.xlsx-Supplementary_Figure_8C-ZNF683_CD8
Genes (49): ACTB, ALOX5AP, APOBEC3G, C12orf75, CCL4, CCL5, CCR7, CD2, CD4, CD52, CD63, CD8A, CD8B, CLIC1, CLIC3, CMC1, CTSD, CXCL13, CXCR6, GAPDH, GPR25, GZMA, GZMB, GZMH, GZMK, HOPX, IL2RB, ITGA1, ITM2C, JAML, JUN, KLF6, KLRB1, KLRC1, KLRG1, LGALS1, LSP1, MAL, NCOR2, PRF1, RBPJ, S100A4, S100A6, SELL, SH3BGRL3, SLF1, TRAT1, ZNF683, ZYX

Column: 41467_2020_18513_MOESM12_ESM.xlsx-Supplementary_Figure_8C-Transitional_CD8
Genes (42): ADGRG1, AQP3, BIRC3, C12orf75, CCL4, CCL5, CCR7, CD8A, CD8B, CLIC3, CST7, CTSW, CX3CR1, FGFBP2, GNLY, GZMA, GZMB, GZMH, HOPX, INPP4B, KLRB1, KLRC1, KLRD1, LDHB, LEF1, LGALS1, LTB, LYAR, MAL, NKG7, PASK, PLEK, PRF1, PRSS23, SELL, SPON2, TCF7, TGFBR3, TRAT1, TYROBP, ZEB2, ZNF683

Column: 41467_2020_18513_MOESM12_ESM.xlsx-Supplementary_Figure_8C-HLA-DR_high
Genes (94): AOAH, APMAP, APOBEC3G, AQP3, ARHGAP25, ATP8A1, BIRC3, C12orf75, C1orf162, C1orf21, CBLB, CCL4, CCL5, CD4, CD40LG, CD74, CD8A, CD8B, CHST12, CLDND1, CLEC2B, CMC1, CST7, CTSC, CTSW, CX3CR1, DUSP2, EOMES, FCRL6, FGFBP2, FGR, FLT3LG, FYN, GSTP1, GZMA, GZMB, GZMH, GZMK, GZMM, HCST, HERPUD1, HLA-DMA, HLA-DPA1, HLA-DPB1, HLA-DQA1, HLA-DQA2, HLA-DRA, HLA-DRB1, HLA-DRB5, IKZF3, IL7R, ITGB2, KLRB1, KLRG1, KLRK1, LCP1, LDHB, LEF1, LITAF, LTB, LYAR, LYST, MAL, MAP3K8, MYC, NFKBIA, NKG7, NOSIP, PECAM1, PLEK, PPP2R5C, PRF1, PRKCH, PTPRC, PYHIN1, RAB27A, RPL22, RPLP1, S100A11, SAMD3, SH2D1A, SLAMF7, SRGN, SYNE1, TGFBR3, THEM4, THEMIS, TIGIT, TIMP1, TMEM123, TPST2, TPT1, ZBTB38, ZEB2

Column: 41467_2020_18513_MOESM12_ESM.xlsx-Supplementary_Figure_8C-Cycling
Genes (490): ACTB, ACTG1, ACTR3, ANAPC11, ANAPC15, ANP32B, ANP32E, ANXA2, ANXA5, AP2S1, APOBEC3C, APOBEC3G, APRT, ARHGAP11A, ARHGDIA, ARHGDIB, ARL6IP1, ARPC1B, ARPC2, ARPC3, ARPC5, ASF1B, ASPM, ATAD2, ATAD5, ATP1B3, ATP5F1B, ATP5F1C, ATP5MC3, ATP5MF, ATP5PB, AURKB, BANF1, BARD1, BIRC5, BLOC1S1, BRCA1, BRCA2, BTG1, BTG2, BUB3, C12orf57, C12orf75, CACYBP, CALM2, CALM3, CALR, CAP1, CAPZB, CARHSP1, CBX3, CBX5, CCDC167, CCNA2, CCNB1, CCNB2, CCNE2, CCR7, CD37, CD69, CD74, CD8A, CD99, CDC20, CDC6, CDCA2, CDCA3, CDCA4, CDCA5, CDCA7, CDCA8, CDK1, CDK2AP2, CDK4, CDKN2A, CDKN3, CENPE, CENPF, CENPK, CENPM, CENPN, CENPU, CENPW, CFL1, CHCHD2, CHEK1, CIAO2A, CISH, CKAP2, CKAP2L, CKAP5, CKS1B, CKS2, CLIC1, CLSPN, CLTA, CMC1, CNTRL, CORO1A, COTL1, COX5A, COX6A1, COX6C, COX7B, COX8A, CTNNAL1, CXCL13, DBI, DDX39A, DEK, DEPDC1B, DHFR, DIAPH3, DLGAP5, DNAJC9, DNMT1, DTL, DTYMK, DUT, DYNC2I2, ECT2, EEF1A1, EEF1B2, EEF1D, EEF2, EIF4A2, EIF4A3, ENO1, EZH2, FABP5, FAM111B, FANCI, FAU, FBXO5, FCMR, FEN1, FLT3LG, FTL, GAPDH, GGH, GINS2, GMNN, GNG5, GSTP1, GTSE1, GZMA, GZMB, GZMH, H1-2, H1-3, H1-4, H1-5, H2AC11, H2AC16, H2AC17, H2AX, H2AZ1, H2AZ2, H3-3A, H3C2, H3C3, H4C3, HELLS, HINT2, HIRIP3, HJURP, HLA-DMA, HLA-DPA1, HLA-DPB1, HLA-DQA1, HLA-DQA2, HLA-DQB1, HLA-DRA, HLA-DRB1, HLA-DRB5, HMGA1, HMGB1, HMGB2, HMGB3, HMGN1, HMGN2, HMMR, HNRNPA2B1, HNRNPA3, HNRNPAB, HNRNPC, HNRNPD, HNRNPF, HNRNPR, HNRNPU, HPRT1, HSP90AA1, HSP90B1, IDH2, IFI16, IFI27L1, IFI27L2, IFITM1, IFT25, IL7R, IQGAP1, ITM2A, JPT1, JUNB, KIF11, KIF14, KIF15, KIF20B, KIF22, KIF23, KIFC1, KLF2, KLRB1, KNL1, KPNA2, LBR, LCP1, LDHA, LGALS1, LIG1, LMNB1, LSM2, LSM3, LSM4, LSM5, LSP1, LTB, MACROH2A1, MAD2L1, MAL, MCM2, MCM3, MCM4, MCM5, MCM6, MCM7, MIS18BP1, MKI67, MPC2, MRPL27, MRPL51, MRPL52, MT-ND2, MT-ND3, MT1E, MT2A, MTCH2, MTHFD2, MYC, MYL6, MZT1, MZT2B, N4BP2L2, NACA, NAP1L1, NASP, NBEAL1, NCAPD2, NCAPD3, NCAPH, NDC80, NDUFA12, NDUFA2, NDUFA6, NDUFAB1, NDUFB1, NDUFB3, NDUFB6, NDUFS6, NEIL3, NFKBIA, NONO, NOP53, NRM, NSD2, NUCB2, NUCKS1, NUDT1, NUDT21, NUF2, NUSAP1, P4HB, PARK7, PARP1, PASK, PCLAF, PCNA, PDIA6, PFDN5, PFN1, PGAM1, PGK1, PHF1, PHF19, PIK3IP1, PIM2, PKM, PKMYT1, PLK1, PLK4, PNRC1, POMP, PPIA, PPIB, PPM1G, PPP1CA, PPP4C, PRDX3, PRKDC, PSMA4, PSMA6, PSMA7, PSMB2, PSMB3, PSMB6, PSMB8, PSMB9, PSMD8, PSME2, PTGER2, PTMA, PTTG1, PYCARD, RACGAP1, RACK1, RAD21, RAD51, RAD51AP1, RALY, RAN, RANBP1, RBBP7, RBBP8, RBX1, RFC4, RHOA, RNASEH2A, RNASEH2B, RNASET2, ROMO1, RPA3, RPL10, RPL10A, RPL11, RPL12, RPL13, RPL14, RPL18, RPL18A, RPL19, RPL21, RPL22, RPL23A, RPL24, RPL26, RPL27A, RPL29, RPL3, RPL30, RPL32, RPL34, RPL35A, RPL36, RPL36A, RPL37, RPL38, RPL39, RPL39L, RPL41, RPL5, RPL6, RPL7A, RPL8, RPL9, RPLP2, RPS10, RPS12, RPS13, RPS14, RPS15, RPS15A, RPS18, RPS19, RPS21, RPS23, RPS25, RPS26, RPS27, RPS27A, RPS28, RPS29, RPS3, RPS3A, RPS4X, RPS4Y1, RPS5, RPS6, RPS7, RPS8, RRM1, RRM2, S100A10, S1PR1, SAE1, SARAF, SELENOM, SET, SFPQ, SH2D1A, SIVA1, SKA2, SKA3, SLBP, SLC25A3, SLC25A5, SLF1, SMC1A, SMC2, SMC3, SMC4, SMS, SNRNP25, SNRPB, SNRPC, SNRPD1, SNRPE, SNRPF, SNRPG, SPC25, SRSF10, SRSF2, SRSF3, SSRP1, STMN1, SUB1, SUMO2, SUPT16H, TAF15, TAGAP, TALDO1, TAP1, TCF19, TCF7, TCP1, TESC, TK1, TMEM106C, TMPO, TMSB10, TMX1, TOMM7, TOP2A, TOPBP1, TPGS2, TPI1, TPM3, TPM4, TPT1, TPX2, TRA2B, TROAP, TSC22D3, TUBA1B, TUBA1C, TUBB, TUBB4B, TXN, TXNDC17, TXNIP, TYMS, UBE2A, UBE2C, UBE2N, UBE2T, UHRF1, UQCRQ, USP1, VDAC1, VDAC3, VIM, WDR1, WDR76, XRCC5, YBX1, YEATS4, YWHAE, YWHAQ, ZFP36, ZNF683, ZWINT

Column: 41467_2020_18513_MOESM10_ESM.xlsx-g_HLA_typing_of_patients-HLA_typing_of_PSA1505_PSA1607_PSA1801_PSA1718_PSA1719_and_PSA1728
Caption: Supplementary Data 6
Genes (20): ACKR2, ATP5PF, BAG6, C2, C3, C4A, C5, C6, C6orf47, CLIC1, DIO2, DIO3, F2, F3, F5, GPANK1, MAB21L3, PLEKHM1, PRB3, TWF1
